Paper: PMC3170448
Source: Rummagene, which extracts columns of genes from supplementary tables. Genes are given as human symbols even where the study used another organism, and not in the table's order.

Column: v1.xml-Table_1-Gene_start
Genes (15): CASP7, CASP9, DUSP4, FGF1, IL1B, MAPK1, MAPK12, MAPK4, MAPK6, MAPK8IP1, PRKACB, RASGRP4, SOS1, TAB1, TRAF2

Column: v1.xml-Table_1-Gene_end
Genes (19): FGFR2, FGFR4, FLNA, GRB2, IL1R2, LAMTOR3, MAP4K1, MAPK12, MAPK3, MAPK4, MAPK6, PAK1, PLA2G12B, RAP1B, RPS6KA3, RPS6KA5, RRAS2, TP53, YWHAZ

Column: v1.xml-Table_2-Gene_end
Genes (9): LAMTOR3, MAPT, MKNK1, MKNK2, PLA2G12A, PLA2G12B, PLA2G1B, PLA2G4A, YWHAZ
